Paper: PMC8504571
Gene lists read by software from the paper's tables and supplementary files (Rummagene). Names were converted to human gene symbols, whatever the organism studied; row order is not kept.

Column: 12864_2021_8025_MOESM1_ESM.xlsx-Table_S4_candidate_SNPs-Unnamed_21
Caption: with the virus. These 15 samples were collected between 2005 and 2014 (Supplementary Table **S1**)  Additional file 1
Genes (31): IFIT2, LYN, TEK, ISG20, B2M, ATM, CXCL2, HLA-E, HLA-A, ERBB2, NFKB1, BASP1, IL2, GPX4, IL6, DCTN2, ZNF398, HLA-DRA, IFI35, CD68, CD58, RAC1, ACTB, PFN1, BTG1, CCL8, ADAMTS13, GBP1, HLA-DRB5, MX1, ARID5A

Column: 12864_2021_8025_MOESM1_ESM.xlsx-Table_S5_candidate_SNPs_ANGSD-Unnamed_9
Caption: with the virus. These 15 samples were collected between 2005 and 2014 (Supplementary Table **S1**)  Additional file 1
Genes (62): MARCKSL1, ADAMTS13, ISG20, SERPINE1, IFI44, IL15, ACTB, CCL8, TNFSF4, LY75, MT2A, CD1B, B2M, CCL7, BASP1, PFN1, LYN, MX1, ITGA2, FCGR2B, F9, ADAR, GBP3, RELB, IFIT2, SOD2, NFKB1, F13A1, CXCL16, STK4, PF4, HSP90B1, BTG1, NPC1, CD68, TEK, DCTN2, HLA-DRB5, GBP1, LAMP3, ZNF398, IL10, CSF1R, CREB1, CCL22, PLG, CCL21, TIE1, IL2, ADAMDEC1, CD58, ATM, CXCL2, HLA-E, PDPN, CYTIP, IL18, ERBB2, IL6, IFNA1, RAC1, HLA-A

Column: 12864_2021_8025_MOESM1_ESM.xlsx-Table_S7_GWAS_intersection-Unnamed_5
Caption: with the virus. These 15 samples were collected between 2005 and 2014 (Supplementary Table **S1**)  Additional file 1
Genes (10): CD68, IL6, ADAMTS13, GPX4, CXCL2, HLA-A, HLA-DRA, IL2, HLA-DRB5, CCL8
